Paper: PMC3980348
Source: Rummagene, which extracts columns of genes from supplementary tables. Genes are given as human symbols even where the study used another organism, and not in the table's order.

Column: 1755-8794-6-S3-S2-S1.xlsx-Sheet1-PRSS16
Caption: with the top genes reported (see 'Top 45 SCZ genes' in the Additional file **1**)  Additional file 1The top 45 schizophrenia genes reported  Click here for file
Genes (39): DISC1, PDE4B, RGS4, RPP21, MDGA1, NRGN, MTHFR, IL10, DAO, OPCML, CMYA5, GRIN2B, APOE, RPGRIP1L, AKT1, ZNF804A, RELN, DRD4, GRIK3, PLXNA2, IL1B, PGBD1, DAOA, DTNBP1, PPP3CC, HTR2A, TPH1, SRR, SLC18A1, AHI1, HP, NOTCH4, GSTM1, H2BC11, COMT, CCKAR, TCF4, NRG1, GABRB2

Column: 1755-8794-6-S3-S2-S2.xlsx-Sheet1-SRVS__L0
Caption: top variables in each of the 16 trials. To reach this purpose, we set ε=0.3y**2**  Additional file 2The top 50 genes and the corresponding SNPs chosen by the two methods proposed SRVS method and Li et al.'s method  Click here for file
Genes (34): KCNJ3, DEPDC1, GIPC2, SLC22A23, PARP15, CNBD1, PRKN, TTC32, SRARP, CSMD1, ECE1, LEMD1, ZNF566, TSEN15, AGPAT4, ENAH, CNGB3, LRRC7, OSR1, MALRD1, SYT2, SLC6A6, COLGALT2, ZBTB17, KLHDC8A, FOXD3, GALNT13, DNAH10, LSM3, FSTL5, SKOR2, ATG4C, SLC13A5, SRP9

Column: 1755-8794-6-S3-S2-S2.xlsx-Sheet1-Li_s_method
Genes (36): HBB, SLC8A1, SLC67A2, WNK2, RIN2, RBM20, CYP27C1, MLLT3, LSAMP, TMX1, WNT9B, UTRN, FAM3D, VPS35L, ATP6V1C1, GLP1R, BUD13, MARCKS, MYC, FAM107A, DNER, MAGI1, MGAT5B, UNC13C, SLC24A2, CPNE7, UMODL1, PTPRG, FRMD6, ULK4, AVEN, TMEM220, RBKS, CSMD1, UBE2S, NALF1
